Paper: PMC13587734
Source: Rummagene, which extracts columns of genes from supplementary tables. Genes are given as human symbols even where the study used another organism, and not in the table's order.

Column: v1.xml-Table_2-Implicated_genes
Genes (11): DICER1, ELP1, APC, VHL, BAP1, TP53, NF1, NF2, PRKAR1A, RB1, PTEN
